Source: Rummagene, which extracts columns of genes from supplementary tables. Genes are given as human symbols even where the study used another organism, and not in the table's order.

Genes (6): GAPDH, HAS1, HAS2, HAS3, MMP2, MMP9
Column: JBB2010-485468.nxml--Genes
Caption: PCR System (Applied Biosystems, Foster City, CA). The sequences of primers are listed in **Table 1**  Primer sequences for real-time PCRHAS1HAS2HAS3MMP9MMP2GAPDH

Paper: PMC2910509
